Paper: PMC13705749
Gene lists read by software from the paper's tables and supplementary files (Rummagene). Names were converted to human gene symbols, whatever the organism studied; row order is not kept.

Column: v1.xml-Table_1-Gene
Genes (14): ABCA7, ADAM10, APOE, BIN1, CASS4, CD2AP, CD33, CR1, EPHA1, MAPT, PICALM, PLD3, SORL1, TREM2
